Source: Rummagene, which extracts columns of genes from supplementary tables. Genes are given as human symbols even where the study used another organism, and not in the table's order.

Genes (54): E2F1, DDIT4, HSP90B1, PDGFRA, FOXO3, ABL1, CREB3L2, FOXO1, AKT3, FLT1, KITLG, RXRA, AR, IGF1R, PKN2, EIF4E, MAPK1, CREBBP, BRCA1, PPP2R5E, PHLPP2, GSK3B, CBLB, RPS6KB1, TCF7L2, TGFBR1, ETS1, FGFR1, GNB4, CCND3, E2F3, CREB1, SOS2, PTK2, APC, IKBKB, SPP1, PRLR, MECOM, PRKCB, SGK3, FZD3, IL2, KRAS, COL6A3, ITGB8, YWHAG, VHL, APPL1, SOS1, MAP2K1, RUNX1T1, SUFU, PIK3R3
Column: mmr-12-05-6533.nxml--Gene_name
Caption: UUC tissues, whereas E2F3, FGFR1, IGF1R, AR and RAS were down-regulated (Table IV and **Table V**)  Downregulated genes by altered miRNA in AAN-UUC tissuesE2F3FGFR1FOXO1GSK3BIGF1RIKBKBARKRASPDGFRAMAPK1MAP2K1CREB3L2SOS1SOS2TCF7L2HSP90B1PIK3R3CREBBPE2F1AKT3CREB1SGK3IL2ITGB8PPP2R5EPKN2PRLRPTK2GNB4RPS6KB1RXRAKITLGDDIT4BRCA1YWHAGCCND3FLT1C8orf-44-SGK3COL6A3EIF4EPHLPP2FOXO3SPP1MECOMABL1ETS1SUFUPRKCBTGFBR1VHLFZD3RUNX1T1CBLBAPPL1APC

Paper: PMC4626193
